Source: Rummagene, which extracts columns of genes from supplementary tables. Genes are given as human symbols even where the study used another organism, and not in the table's order.

Genes (182): ABCA3, ABLIM3, ABR, ABTB3, ADGRV1, AGBL3, ALK, AMZ1, APAF1, ARHGEF17, BANP, BMPR1A, C19orf73, C8orf58, CAMTA1, CBFB, CCDC17, CCDC30, CCDC88C, CELA3B, CERS2, CHKA, CHLSN, CHN2, CLDN15, CMIP, COL18A1, COPZ1, CROCC, CSGALNACT1, CYP7B1, DDB2, DET1, DLG4, DMGDH, DMWD, DNAJC27, DNAJC5, DRD2, DSCAML1, DTNB, DTNBP1, EGFL7, EIF2B3, ELOVL2, EMP2, EPB41L1, EPHA2, EPS8L2, ERC2, ERCC1, EXD3, EXT1, EZH1, EZR, FAM110D, FAM131A, FAM193A, FGF17, FLNC, FUT2, FUT6, GATA3, GJD3, GMFG, GPSM1, GRIN2D, GRM4, HAND2, HMGA2, IGLON5, IL11, KCNB1, KIAA0319L, KIF13A, KIT, KLF13, KLHL29, LCP2, LDB3, LHPP, LMF1, LRMDA, LRRK1, LSP1, LTBP1, LTBR, MAD1L1, MAML3, MAP3K2, MCF2L, MCMBP, MFAP1, MICALL1, MKNK2, MMP11, MOB2, MUC4, NADK, NAV1, NEIL2, NFE2, NFIX, NOC2L, NOD1, NRG2, OBSL1, P2RX3, P4HA2, PARP3, PGAP3, PGS1, PHAF1, PHC2, PHF19, PHF21A, PHLDB2, PITPNA, PLA2G6, PLEKHG4, PNKD, PPP1R9B, PRDM16, PSMA4, PTAFR, PUS1, RAB11FIP5, RAB20, RAB40B, RAD51B, RALGDS, RASGEF1A, RBM20, RBPMS, RETREG2, RFLNA, RNF216, SARNP, SEC23IP, SELENOH, SERPING1, SETD1B, SH2B2, SH3PXD2B, SLC12A7, SLC24A3, SLC37A1, SLC9B2, SMAD3, SNX9, SPOCK2, SPRYD3, ST3GAL5, ST6GAL1, STK4, STX4, SUMF1, SYNE1, SYNGR1, TBC1D16, TBX4, TEX264, TGFB1, TJP2, TM4SF5, TSPAN33, TSPAN4, TTC22, UBE2O, ULK3, UNC13D, UNC5D, USP36, VWF, WDR82, WNT2B, XRRA1, XXYLT1, ZFAND2A, ZFYVE28, ZNF423, ZYG11A
Column: 41467_2025_65845_MOESM3_ESM.xlsx-SD20-Unnamed_18

Paper: PMC12689632 (part 3 of 3)
